Paper: PMC9674345 (part 1 of 2)
Source: Rummagene, which extracts columns of genes from supplementary tables. Genes are given as human symbols even where the study used another organism, and not in the table's order.

Column: elife-82006-supp2.xlsx-ESRP1_OL_with_HCT116-Supplementary_File_2_List_of_alternative_splicing_targets_both_in_ESRP1_knocking_down_H358_line_and_HCT116_EpCAMhi_lo_filtered_by_ΔPSI_0_1
Caption: Accession: GSM4677985, several common and unique genes were found (Figure 2—figure supplement 1 and **Supplementary file 2**)  List of alternative splicing targets in ESRP1-KD in the H358 cell line, ESRP2-KD in LNCaP, RBM47-KD in H358 line, QKI-KD in CAL27, and HCT116 and SW480 EpCAMlo and EpCAMhi subpopulation, filtered by ΔPSI (differential percentage spliced in) > 0.1
Genes (196): KDM4C DHRS1 SMIM7 ZNF195 MPDU1 CSNK1E ZGPAT SLC35A1 HTRA2 NFYA SMPD4 MYD88 EPB41 CCDC50 RASA4 DPP7 ZNF146 DCUN1D2 C2orf42 CNOT2 HPS1 CTNND1 ANKRD10 GALT ZSCAN31 POLR2J3 RAPGEFL1 PDHB ZBTB38 WDR90 AGTRAP POLR2J2 HDAC3 CLSTN1 ABI1 TMEM175 TBCE MATCAP1 TCF7L2 KIAA0753 MTFR1L S100A4 DAG1 SULT1A4 SLC37A2 CALHM2 VPS28 DNMT3B PIGO SLC75A1 NEIL1 SLC25A19 FGFR2 TPTEP2-CSNK1E ZSWIM7 NUMB NUP88 CDC42SE1 POMT1 MFF CYB5R5 FAM193B AAMP ZNF680 UAP1 KLK8 DALRD3 NAT9 CEP57L1 GSN CDK5RAP1 INF2 GRK2 GNPDA1 PTK6 MLPH TMEM234 GLYCTK MLST8 GGA3 SCRIB GSE1 DERL2 METTL25B KLK9 KIF13A POLM DUSP18 MTFR1 SLC41A3 AKAP9 DIP2A PPP1R12A ESRP1 USPL1 DNAJB12 LPAR2 FLNA MRPL9 TTC31 ATP2C2 ZNF41 ELAC2 TUT7 ELMOD3 HDAC8 PCCB ASCC2 DDIT3 ITGA6 FN1 ARHGEF11 LSR MICAL3 ABCB8 KIF21A SUOX TRIM26 MBNL1 ARMH4 MBNL2 METTL5 MYOF PDLIM7 CFAP410 DEPDC1 EPB41L1 PIGP METTL8 LRP8 ARRDC1 ZNF655 BCS1L PEX10 MORF4L2 DPAGT1 ACSF2 PRICKLE4 LRRC14 LMO7 BRD9 KIF2A NDUFA3 CD47 SUMF2 PABPC1L ZC3H14 CD44 CLIP1 ANO9 GPRASP3 NUP98 MYO9A USO1 EDRF1 SIRT2 RAPGEF1 LZTR1 OSBPL3 UBE2C MRNIP TTLL7 FANCA PABIR2 SYTL3 EIF4A2 ARHGAP17 MINDY2 TRMT1 EPN2 MATR3 FLNB SLC29A2 ATF2 PPM1K SLC29A3 EIF1AD ARL16 MSLN DBNL TMEM218 PHYKPL ZNF232 TOMM40 BDP1 EP400 CFAP206 SLK SDR39U1 AURKB APLP2 XPNPEP3 TIA1 HMBS STARD3 NF2

Column: elife-82006-supp2.xlsx-ESRP1__OL_with_SW480-Supplementary_File_2_List_of_alternative_splicing_targets_both_in_ESRP1_knocking_down_H358_line_and_SW480_EpCAMhi_lo_filtered_by_ΔPSI_0_1
Genes (108): TCF25 ALDH3A2 BCL2L12 TRMT1 NEIL2 ERI3 HPS1 RTN3 ALDOA CTNND1 DPM1 ZFYVE27 FIGNL1 USP28 NUP88 CLEC2D ICAM2 FAM193B CD46 CD47 SCRIB CDPF1 APLP2 ARHGEF11 GCAT SLMAP ENDOV AP1B1 MYOF TBC1D5 NDUFAF7 PSME3IP1 GORASP1 ATP2C2 PIGQ KIF13A GRHL1 NUMB DESI1 ITGA6 UPF3B BAZ2B TUT7 EP400 NCALD INF2 PPP1R12A TRMT2B EWSR1 NAV2 IDH3A EXOC7 KIFC3 NAT9 LSR ARL16 DEPDC1 MIGA2 PRICKLE4 GLYCTK ETV4 EDRF1 ALKBH6 ELMOD3 DNMT3B ZBTB38 BMP1 SMUG1 FLNB FZD3 LRRC14 NF2 MORF4L2 ZNF707 TCF7L2 MTERF4 ZGPAT MATCAP1 CD44 SLK VEGFA RAB6A PICK1 PDLIM7 GALT USO1 SAT1 ZNF133 TRAPPC6B VPS28 MACF1 SUN1 IRF2 CCDC14 CLIP1 AKAP9 MPDU1 CLSTN1 GSN LAS1L BAIAP2 POMT1 ARID1B CALHM2 SLC2A8 TYMP DPP7 ZNF721

Column: elife-82006-supp2.xlsx-ESRP2_OL_with_HCT116-Supplementary_File_2_List_of_alternative_splicing_targets_both_in_ESRP2_knocking_down_LNCaP_line_and_HCT116_EpCAMhi_lo_filtered_by_ΔPSI_0_1
Genes (173): DCTN3 FGFR1 NPIPA3 GSE1 SDR39U1 IRAK4 SLK POMT1 GLCE COMMD7 EPB41 IFT20 MATCAP1 IP6K2 PHKG2 MAN2C1 CCDC66 EIF2B5 APLP2 VPS26C FAM193B NPIPA5 ZNF146 ELMOD3 MBP AKNAD1 CYB5R5 MINK1 RPS6KC1 PABIR2 STAU1 FANCA PTGR1 BRD9 SIRT2 PPM1K NPIPA7 POLR2J2 MPPE1 DPH2 TPTEP2-CSNK1E POC1B-GALNT4 PNISR DALRD3 PXK TAF6 LSR GALNT4 ZNF680 ADGRG1 UAP1 DET1 MTMR3 KIF13A CTBP2 METTL25B WSB1 WDR90 EIF1AD TP53I11 RPAIN DPAGT1 DNMT3B NEIL1 EIF4A2 EPB41L1 BSG ARHGEF11 FLNB POC1B ANKRD10 DGUOK RNH1 NFIA PDLIM7 MSLN NUDT13 SCRIB CSNK1E CFAP410 TCF12 NGRN EI24 NF2 LZTR1 HNRNPC TBC1D14 ABCF3 PTGR2 ARL16 ESRP1 SUGP2 ZMYND8 REPS1 SLC37A2 USO1 PIGO ITGB3BP PPIL2 VPS28 MLPH CPT1B POLR2J3 KHDC4 PSPH SPG21 NDEL1 POLM ARHGAP17 TPGS2 GEN1 NPIPA2 RELL2 TRIT1 APTX ANKHD1-EIF4EBP3 ANKHD1 RASA4 TSC1 DCTD ZNF446 KIAA0753 TPRKB DHRS1 GPS1 ZSCAN26 INF2 RSKR ABCB8 BBS2 GTPBP3 FLNA SLC35E2B GALT DDIT3 STARD3 BCAT2 ZNF41 LYRM1 EIF4G3 TCTN3 BTN3A3 DCUN1D2 NPIPA8 S100A13 TCF7L2 ABCD4 DNAJB12 MORF4L2 RPS24 ARMH4 TRAPPC2L POLB ARRDC1 QTRT1 SLC3A2 MPDU1 TUT7 GSN CTNND1 ITGA6 LRRC14 CDK16 MTG2 TCF3 ABI1 PORCN LARGE2 KCTD20 ZNF195 CLCC1 FN1 FBXL12

Column: elife-82006-supp2.xlsx-ESRP2_OL_with_SW480-Supplementary_File_2_List_of_alternative_splicing_targets_both_in_ESRP2_knocking_down_LNCaP_line_and_SW480_EpCAMhi_lo_filtered_by_ΔPSI_0_1
Genes (123): INF2 VPS26C USP19 USP28 P4HTM NDUFAF7 CEP41 ZNF133 TRAPPC2L VPS29 GOLIM4 FYRD1 MTMR3 ENDOV POC1B EXOC7 GALNT4 TMEM230 TCF7L2 EIF4G3 LAS1L CREBBP SLC2A8 VPS28 TIMCC EIF2B5 THOC1 CHFR ZFYVE27 GALE CAP2 MFAP3L ITGA6 NPIPA8 LYRM1 CCDC14 APLP2 ECHDC2 USO1 NPIPA5 NPHP3 APOL6 TBC1D5 ELMOD3 NT5C FAM193B SLK EPHB6 GALT LSR MPDU1 MBP PTBP2 PDLIM7 ARSA CTSD SEC14L2 FAM131A PML TUT7 SERGEF LRRC14 RAPGEF2 APTX DPM1 FIGNL1 PPIA UPF3B PAPOLG MAN2C1 NEIL2 MOK NPIPA2 NPIPA3 RPS24 ARHGEF11 CTNND1 COA1 SKIL ARAP1 FSAF1 PXN ZNF669 MPZL1 MATCAP1 RNF31 GULP1 BMP1 NUMA1 CLEC2D WSB1 NF2 THUMPD2 MORF4L2 DNASE1 NT5C2 KLHDC4 SCRIB CD46 ADGRG1 POC1B-GALNT4 TCF25 FKTN NPIPA7 SMC2 RTN3 RPAIN RNH1 REPS1 KIF13A TLE1 RNF167 FLNB SELENOO PIMREG BAIAP2 ZNF707 POMT1 GSN DNMT3B ARL16 MACF1 DUT

Column: elife-82006-supp2.xlsx-RBM47_OL_with_HCT116-Supplementary_File_2_List_of_alternative_splicing_targets_both_in_RBM47_knocking_down_H358_line_and_HCT116_EpCAMhi_lo_filtered_by_ΔPSI_0_1
Genes (151): FN1 CD47 DHRS1 LRRC14 TRMT1 UROD DPP7 KLK9 WIPI2 RMND5B SFI1 ACAD9 ATRX SLC12A9 CFAP410 IRAK4 USO1 TMEM39B SLK TSPAN4 DCTD RBM10 RTL10 PRORP DDX54 ACSF2 ZC3H14 MYO18A POMT1 SYTL3 ELMOD3 ASAH1 ORMDL1 ZNF195 NPIPA7 DCAF11 PISD ZBTB17 TMEM175 RHNO1 CTNND1 SYTL2 BRD9 IP6K2 RAPGEF1 SLC25A22 TCF7L2 NPIPA2 PDLIM7 EIF2B5 POC1B-GALNT4 NDUFA3 KLK8 SLC37A4 DRG2 BTBD10 BCAT2 PBX3 CPNE7 ICAM4 ZNF266 DDIT3 TUBA1A ZNF138 POC1B ZSCAN31 MGRN1 FLNB PSMD4 TRAPPC2L KHDC4 EPS15L1 ELAC2 CSNK1E RELL2 METTL15 C1orf159 CDK5RAP1 CHD3 CAPS PIGO NPIPA5 CD44 ARFIP1 MTFR1L POLB RABGGTB ITGA6 RBM5 NPIPA8 C2orf42 PXK CDK16 EDRF1 RPS24 RUVBL2 AKAP9 MLST8 DLG1 SLC75A1 ZNF397 CNOT2 TPTEP2-CSNK1E MATCAP1 MEIS2 WNK2 VPS28 MSLN EPB41 ARHGAP17 DDX11 NEIL1 PIP4P1 DNAJB12 HDAC8 NUBP2 TMEM143 BRSK2 DCXR CLSTN1 TMEM218 EPB41L1 GALNT4 GALT POFUT2 PHKG2 GSN RFX3 MROH6 DCUN1D2 ICAM1 QTRT1 ESRP1 MRNIP GNB1L DDX39A EP400 NPIPA3 DELE1 LSR TULP3 TMEM25 MINK1 OSBPL3 NDOR1 AURKB ZBTB1 CNPY3 LMO7 HSPBAP1 DCAF10

Column: elife-82006-supp2.xlsx-RBM47_OL_with_SW480-Supplementary_File_2_List_of_alternative_splicing_targets_both_in_RBM47_knocking_down_H358_line_and_SW480_EpCAMhi_lo_filtered_by_ΔPSI_0_1
Genes (108): NAGK IDH3A CHFR PREPL MOK TOM1 CD46 MYO18A LSR GALNT4 NPIPA1 TRMT1 PXN PITRM1 DFFB MATCAP1 EP400 TRMT61B MYL6 NPIPA7 DPM1 CABYR SLMAP NPIPA5 INTS6L EXOC7 POMT1 EDRF1 SAT1 ZFAND2B CCDC14 POC1B SEC24D FZD3 SANBR CLEC2D PCGF3 NPIPA8 ZFYVE27 THOC1 ARHGAP27 BMP1 CTNND1 RPS24 TRAPPC2L ZNF765 FYN DPP8 TBC1D25 FYRD1 ATP6V0E2 ITGA6 GAK RABGGTB BAZ2B PAM16 VPS28 CLSTN1 PDLIM7 DPP7 AKAP9 GALT SLC2A8 CARS2 EIF2B5 AP1G1 MOSPD1 NPIPA3 DESI1 TCF7L2 GALE ERC1 TBC1D5 SRSF10 SCARB1 SLC37A4 CREM ORMDL1 NT5C POC1B-GALNT4 MACF1 LRRC14 ACAD9 CORO7-PAM16 TUBA1A RNF167 RBAK NRF1 SLK NFKB1 TYMP ECHDC2 CREB3L4 ATP11C FLNB FAM219B NPIPA2 ANAPC15 CCNL1 GSN ELMOD3 USP19 CD44 DDX11 USO1 CD47 TRMT2B PSME3IP1

Column: elife-82006-supp2.xlsx-QKI_OL_with_HCT116-Supplementary_File_2_List_of_alternative_splicing_targets_both_in_QKI_knocking_down_CAL27_line_and_HCT116_EpCAMhi_lo_filtered_by_ΔPSI_0_1
Genes (213): NOP53 TPGS2 ACSF2 ZNF397 KIF13A BDP1 AUP1 SLC29A2 C19orf44 ENTPD6 MORF4L2 R3HDM4 NUP50 CNOT2 EEF1D CCDC50 CFAP410 MTMR3 DENND2B WIPI2 PCED1A UCKL1 SIRT2 ARMC6 PXK SLK KBTBD3 FDPS EIF4A2 BCS1L CRIP2 KTN1 ACAA1 MATR3 CCDC78 TRPT1 WHR1 C1orf167 SAFB OSBPL3 BSG MYO18A COQ9 XPNPEP3 BTN3A3 EPB41L1 UBAC2 YIPF3 PDHB HCFC1R1 LPAR2 CLSTN1 BABAM1 SYMPK SULT1A4 PFDN5 DCTD SIGMAR1 DDX11 LMO7 B3GALNT1 PBX3 BICDL1 ACAD9 VPS28 ORMDL1 GSN ZBTB38 DGLUCY NAT9 TCF7L2 ANKZF1 PRORP ZMYND8 DUSP18 SUMF2 MBNL2 CPSF3 TRMT1 WNK2 STAU1 CENPS SUOX ACYP1 PLAGL1 PTGR1 LUC7L ABI1 CALHM2 PRPF40B WASF3 TRAPPC2L POLM PTK6 KHDC4 RBX1 PLEKHJ1 GALT FBXL6 ARHGAP17 MTG2 NDRG4 SLC29A3 E4F1 USP16 DDX39A ZNF195 ANAPC5 RWDD3 NMNAT3 SLC75A1 POFUT2 RBM10 SH3YL1 RAB9A MGRN1 ZSCAN26 ZNF232 MAP4K4 STARD3 MPPE1 MSLN NDEL1 AKNAD1 MARK3 SLC41A3 EHMT1 RABGGTB HDAC8 CLDN7 NDUFV1 AURKB PSMA6 DDIT3 MYO5A CLCC1 CTNND1 MEGF8 ATP9B CD44 CENPS-CORT MPDU1 EMP3 FAM193B EPN2 RPAIN GPANK1 OSMR LRP8 DNAJB12 SRSF11 WDR73 FN1 DBNL DEPDC1 ABCD4 PIGO DHRS1 LSR STARD3NL METTL25B HLCS MIF4GD BICD2 ARRDC1 CDK16 NIPBL VPS26C FBXL12 TPRKB METTL5 GLYCTK SPIN2B ASAH1 ZNF655 MYOF STRBP GSTM4 AP1G2 SMTN TBC1D31 DEF8 AMD1 NDUFA3 MBNL1 NUMB SDR39U1 DCTN3 POLR2J2 NADSYN1 ATP2C1 PHYKPL TEP1 ABHD8 DRG2 ESRP1 DCAF11 SYS1 PPP1R12A NUP88 FGFR2 GPRC5C THOC3 UAP1 ZSCAN31 PABIR2 CPNE7 SRRM2 ELMOD3 REPS1 NFIA CD47 CHTOP

Column: elife-82006-supp2.xlsx-QKI_OL_with_SW480-Supplementary_File_2_List_of_alternative_splicing_targets_both_in_QKI_knocking_down_CAL27_line_and_HCT116_EpCAMhi_lo_filtered_by_ΔPSI_0_1
Genes (147): MAP4K4 SLMAP TSPAN31 SLC12A4 LSR POLR1D MPDU1 BAZ2B YIPF3 GSTK1 AGPAT3 RNF31 PDCD4 FOXO1 CLN6 ATF3 B3GALNT1 UBAC2 PBRM1 SEC14L2 JMJD8 TBC1D25 ORMDL1 CEP41 HUWE1 RPAIN CD44 SLK NUMA1 LCAT PRKAG2 GLYCTK MARK3 TSNARE1 FYRD1 TYMP NDRG1 PREPL CD47 ECHDC2 EEF1D MTMR3 BICD2 GALT CCNC PITRM1 TRAPPC2L MORF4L2 FAM234A TCF7L2 NARS1 PDXK BMP1 RAB6A EXOC7 ELMOD3 R3HDM4 REX1BD LETMD1 NIN CLSTN1 ZNF707 ZNF721 VPS28 RAB9A FIGNL1 CTNND1 MTERF4 SUPT20H ARAP1 FAM193B DDX11 ATP6V0E2 NADSYN1 UCKL1 FSAF1 CIC MAP7D1 BCL2L12 UPF3B CLEC2D CDK5RAP3 ZNF462 VPS29 CD46 PAM16 KIF13A ATAT1 KIFC3 DNASE1 PPP1R12A RWDD3 MYOF CIB1 CENPK GORASP1 NUP88 TRMT2B DEPDC1 SAT1 SKIL NAT9 NUMB CCDC183 NT5C2 TRAPPC6B ACAD9 TRMT1 CORO7-PAM16 NISCH TRRAP CALML4 TRA2A MAPK13 KRT15 GSN CLDN7 ESYT2 ZNF618 ABHD11 CABYR RABGGTB ZBTB38 CALHM2 NREP FAM219B MYL6 BAIAP2 ACAA1 KLHDC4 CRYBG2 RABL6 VPS26C AP1G1 RRP7A SIGIRR TNC REPS1 PLXNB3 MOK SAFB SERPINB1 NFKB1 USP19 MYO18A PXN RPL13A

Column: elife-82006-supp5.xlsx-SW480_CD44s_vs_CD44v6-Supplementary_File_5_List_of_Differential_Expressed_Gene_in_SW480_CD44s_OE_vs_SW480_CD44v6_OE
Caption: Differential expressed gene lists from the RNAseq analysis SW480 CD44s- and CD44v6-OE cells
Genes (200): SLC5A1 CDC50B HPCAL4 C3 PLPPR4 CDH1 SLC40A1 KL ACOXL TNC GDA CD74 SLC44A3 CLDN7 HOXD4 NOS3 PRSS22 HBQ1 WNT7A EHF SNAI3 MAP7 FEZ1 FAIM2 HYAL1 MAL2 HDAC9 RIPK4 ESRP1 IGFBP7 HSH2D LIMS3 CAPN8 EFNA5 CACNA1S IL16 KCNH2 TMPRSS2 KRT83 IL2RB F13A1 ALOXE3 MAB21L4 CLDN9 MCEMP1 CSF2 DCDC2 TJP3 PDE10A ISM2 ENPP1 NANOS1 PRSS56 C1orf210 SHANK2 KCNA6 KLK3 DLL1 DMBX1 TGFB2 WFDC2 SOWAHB GABRE KDF1 DBH KCNH8 ADGRG2 CD164L2 TMEM204 CR2 TMEM52B SMIM10 LYPD6B MBNL3 EPHA1 PIP5K1B TMC4 AK5 CELF2 SBK3 MPPED2 TSPAN1 TRPS1 ELAVL2 LYPD1 ST14 CDH11 GREP1 GCNT4 ATP2C2 TMEM40 TREML2 EDN2 ADAM23 PRKCG ESPN EPCAM GRB7 OVOL2 KRT15 MCTP2 MYO3B ARHGEF38 COBLL1 ESM1 CRB3 WNT8B ETV7 LIX1 GADL1 IRF6 TBC1D30 ERBB3 RTN4RL1 POU2AF1 CCDC92B LAMB3 HOXD8 TSHZ2 C6orf132 NPNT GGT5 PLEKHG6 CDC42BPG TRPV6 GLS2 BCL11A TMEM125 CDH3 GJB5 CDS1 MUCL1 SATB1 CALB1 SLC1A3 LCK DIRAS1 WNT10A NYAP1 TRPM3 OTULINL ENTPD2 RNF223 MARVELD3 DLL4 GNG2 APOBEC3H ITGB6 GATA6 INHBE SCRT1 FA2H FGF21 BTBD16 CD300A NT5DC4 KRT13 GNG11 LAMC2 RASGRF1 CRYBG1 KISS1R TTC22 GALNT8 ILDR1 RNF39 OGFRL1 IGFBPL1 SOX14 SLC9A3 PARM1 BSPRY PSG8 FILIP1L EPPK1 ZNF521 RAPGEF5 GJB4 CADPS2 SPTSSB PALMD LRP2 SHH TMC5 AMOTL1 SCNN1A CD52 PPP1R1B F11R B3GALT5 ACP5 MISP BICDL2 CPXM2 MACC1 ANK3 PRRG2 LAMA3 SHOC1 ALPK2

Column: elife-82006-supp5.xlsx-SW480_CD44s_vs_CD44v6-Unnamed_1
Caption: Differential expressed gene lists from the RNAseq analysis SW480 CD44s- and CD44v6-OE cells
Genes (199): ADAM23 HDAC9 LIX1 SCRT1 CD74 DIRAS1 ISM2 RNF39 MACC1 APOBEC3H SLC44A3 HPCAL4 CRYBG1 MCTP2 TMEM125 FEZ1 ALPK2 TRPM3 TJP3 CADPS2 CDH1 BCL11A TMEM52B LAMA3 BSPRY GABRE TRPS1 CD300A NT5DC4 KL GADL1 KLK3 CDC50B GATA6 POU2AF1 KRT15 MISP FA2H TGFB2 PSG8 WNT7A ITGB6 ELAVL2 ILDR1 C1orf210 FAIM2 FGF21 CALB1 EDN2 SHH SNAI3 NANOS1 HOXD4 PRKCG PLPPR4 ACOXL GNG2 PRSS56 SHOC1 RNF223 KCNH2 RAPGEF5 GNG11 ESRP1 CD164L2 C6orf132 KRT13 GRB7 EPCAM SLC40A1 PRRG2 WNT10A HSH2D ZNF521 CRB3 OGFRL1 ADGRG2 CACNA1S ATP2C2 DMBX1 ERBB3 MARVELD3 IGFBP7 CLDN7 CDH3 CLDN9 MPPED2 ESPN MAL2 B3GALT5 OTULINL GREP1 RIPK4 LAMC2 GLS2 PPP1R1B ESM1 IGFBPL1 MAP7 NYAP1 TMC4 PLEKHG6 DBH LYPD1 WFDC2 SLC9A3 BTBD16 MYO3B NPNT CR2 MBNL3 EPPK1 MUCL1 EFNA5 CELF2 GGT5 TMC5 SOX14 TMEM40 HOXD8 SPTSSB TRPV6 INHBE SLC5A1 CD52 TSPAN1 SLC1A3 SHANK2 HYAL1 PDE10A TMPRSS2 MAB21L4 NOS3 TBC1D30 KCNA6 PRSS22 EHF CDS1 COBLL1 LRP2 RASGRF1 ALOXE3 F11R PIP5K1B KRT83 C3 CSF2 WNT8B KDF1 ST14 GJB4 ACP5 DCDC2 RTN4RL1 CDH11 LCK HBQ1 TREML2 PALMD TTC22 TNC TSHZ2 SCNN1A ENPP1 ANK3 BICDL2 PARM1 LIMS3 GJB5 MCEMP1 DLL4 OVOL2 DLL1 FILIP1L ARHGEF38 SOWAHB CAPN8 LAMB3 SMIM10 ENTPD2 SATB1 AK5 CDC42BPG AMOTL1 IRF6 GCNT4 IL16 IL2RB F13A1 KCNH8 GDA SBK3 GALNT8 KISS1R CPXM2 EPHA1 ETV7 LYPD6B TMEM204

Column: elife-82006-supp5.xlsx-SW480_CD44s_vs_Parental-Supplementary_File_5_List_of_Differential_Expressed_Gene_in_SW480_CD44s_OE_vs_SW480_parental; elife-82006-supp5.xlsx-SW480_CD44s_vs_Parental-Unnamed_1
Caption: Differential expressed gene lists from the RNAseq analysis SW480 CD44s- and CD44v6-OE cells
Genes (360): LAMB3 SLC2A12 KRT81 H2AC6 ZCCHC12 BICDL2 MPPED2 TSPAN32 YJEFN3 MAMSTR ZC4H2 MAP1A LYPD6B IL31RA GDA ANKRD44 PCDHB5 CALB1 ATP2C2 EDN2 TINCR PRRG2 ST6GALNAC3 WNT10A MLC1 FILIP1L CSF2 CPVL TC2N NLRP2 FBXO32 SAMD9 CTCFL SLC22A17 IRX4 TRPV6 ARHGEF6 WNT7A NFASC NCF2 CCDC30 FAM229B KCNMA1 COBLL1 KANK3 KCNH8 PRSS22 SELENOP EGR2 PROS1 GRAMD2B SHANK2 TNFSF10 C10orf95 CLRN3 SLC9A3 ACTL6B IGFBPL1 ZNF711 TNC ALOXE3 PRSS8 CD36 GJB4 MARVELD3 SEMA3A GADL1 TSPAN1 LIPH MISP CLDN7 TMEM52B PLAAT4 PRUNE2 IGFL1 MARK1 SPON2 KRT13 CPLX2 MYO3B POU5F1 HSH2D EHF TPPP3 SLC40A1 PHGR1 ABCC2 RPS6KA2 TLR2 ENTREP2 SPN LFNG ESRRG SH3BGRL CEMIP HMGN5 DMBX1 VWA5A DACH1 CHST8 SPARC BSPRY MAB21L4 CASP4 FGF21 NOS3 GLIS1 COL12A1 MAP2K6 OTULINL FAM167A SELENOM PTGDS LPAR3 SEMA7A KL TRPM3 VAT1L TREML2 GRIN2B LIX1 TUBAL3 GPX2 GJB2 MPP4 NRP1 BAIAP2L2 AKR1B1 CD300A CES3 LY6G6C MAGEB2 DKK3 GLS2 PLCB1 ENPP3 OCA2 LYZ NUPR1 CPXM2 CPE SLFN11 TFF3 TPSB2 TMEM200A EPCAM PCDH19 FABP6 PLAAT1 ASPRV1 SHH SCG2 SYT11 C1R ISM2 CDH17 HBQ1 DPP4 CACNA1S CDH3 CA2 SBSPON INHBE ATOH8 KLHL13 RNF39 FSTL1 TUBB4A IL23A FXYD6 LAMC2 HNF4G H2BC26 F2RL3 SMIM10 ALPP MCTP1 RASSF6 GATA6 COL4A5 GAST ROBO1 MAP3K15 IL2RB KLRC2 SEMA3C EGFR CDH11 PLPPR4 C1orf115 RFTN1 BCL11A FRRS1 PPP1R16B AKR1C3 CYGB PDE4B COL4A1 TAS1R3 LIMS3 WDR17 GNG11 PLOD2 LCN2 GTSF1 AGPAT4 FEZ1 ATOH7 ACOXL ELAVL2 OVOL2 ADAM23 ASB9 TSHZ2 ABCC8 MCTP2 PALMD GPR162 WFDC10B IL1RAPL1 CACNG8 SPTSSB KIF5A POF1B MAL2 CDH1 EPHA1 TMC5 C6orf132 SERPINA5 AEBP1 SCG3 PARM1 KCNT1 CAPN8 MT3 POU3F2 KDF1 MAP7 IFIT2 ALPK2 RTL8C COL9A2 PAPSS2 CCL5 LAMA3 RIPK4 GRAMD1C PTPN7 CLDN9 HEPHL1 CDH12 KCNA2 RNF223 APH1B KLHDC7B TMT1A GNG2 PDK4 ENPP1 TMEM59L AGAP2 NKX2-5 HTR6 LAD1 MUCL1 CHI3L1 NIPAL1 MROH6 FSTL4 CLMB LUM PLCL2 CPM C1orf210 AMOTL1 TM4SF5 IFIT1 GFRA3 DDIT4 PRSS56 ONECUT3 DISP3 GIP DCDC2 CD52 FOXN1 NT5DC4 SOX14 SIGLEC15 ILDR1 SOBP DLGAP3 KCNH2 PRPH RASGEF1C IL16 CDS1 NECTIN3 DLL4 DBH DZIP1 CTTNBP2 SPINT1 OSMR CACNA2D1 QPRT SLC26A4 LAPTM5 SHOC1 COL6A2 DNAJC12 VSTM2L CACNA1B MMP17 PRSS1 DLL1 GAP43 DPEP1 DLGAP1 STYXL2 FSCN1 RASGRF1 SMO CNN3 COX6B2 FLRT3 SRGAP3 ETV1 GREP1 CCDC74A GAL3ST1 KCNH3 PHYHIPL POU2AF2 DEPP1 PTGER2 HNF1A GABRQ CDC42BPG HLTF AZGP1 CRB3 EYA2 LIMS4 PRSS12 MAGEH1 PALM ALDH1A2 EFNA5 KRT15 PADI3 SYNE1 ESRP1 HERC5 PRAME IFI16 HES7 TSPAN18 NTN5

Column: elife-82006-supp5.xlsx-SW480_CD44v6_vs_Parental-Supplementary_File_5_List_of_Differential_Expressed_Gene_in_SW480_CD44v6_OE_vs_SW480_parental
Caption: Differential expressed gene lists from the RNAseq analysis SW480 CD44s- and CD44v6-OE cells
Genes (143): ALCAM AKR1C3 MAPK8IP1 ATP6V0A4 GPX2 RBM47 LAPTM5 FAAH2 PSG5 CCDC92B IFIT1 CAMKV RTL8C TUBAL3 ARHGAP9 ZNF711 AGAP2 DPEP1 MLC1 PHGR1 LYPD1 ANKS4B TMEM176A FABP6 SYT17 LMTK1 GAL3ST1 AZGP1 PSG8 TAS1R3 RASSF6 CA2 MMP17 IFIT2 KLHDC7B SEZ6 SCG3 IL31RA RAI2 CDH12 PTPRN PRSS12 C3 ZNF521 KLHDC8B SLC26A4 ROBO1 POU2AF2 SPN KRT81 HERC5 PADI3 ASPRV1 RFTN1 SYP GGT5 WDR17 RCOR2 CTCFL CBLC PRSS8 AP1M2 CRYBG1 DNAJC12 SPARC KANK3 SNAP25 BEX5 NLRP2 POU3F2 IFI44 TRIM72 FAIM2 NPC1L1 KCNT1 SAMD9 ADGRL2 PCDH19 TMT1A POF1B PHYHIPL SEMA3C PPARGC1A CACNA2D1 CYGB MACC1 TNFSF10 POU2AF1 PLOD2 SCRT1 PRSS1 EGR2 CHRNB2 PPP1R1B MGAT3 ASB9 SDR16C5 PLCB1 SH3BGRL KIF5A ESRRG PDE10A TFF3 DEPP1 PLPPR3 IL16 TPPP3 COL4A1 BAIAP2L2 CRTAC1 ABCC2 DKK4 BTBD16 CD36 COL6A2 KCNH3 HLTF DPP4 KLRC2 ALDH1L2 SCG2 CDH17 LPAR3 CDIP1 NXPH3 HMGN5 HNF1A IGF2 NKX2-5 CNN3 GSTO2 CHST8 DOC2B PDE4B CD74 DIO3 GRAMD1C SYN1 LUM XKR7 DACH1 KCNH4 CHGB

Column: elife-82006-supp5.xlsx-SW480_CD44v6_vs_Parental-Unnamed_1
Caption: Differential expressed gene lists from the RNAseq analysis SW480 CD44s- and CD44v6-OE cells
Genes (142): IFIT2 RTL8C AP1M2 CNN3 RCOR2 PLPPR3 CHST8 KRT81 LYPD1 POU2AF2 CAMKV PDE4B FAAH2 MAPK8IP1 PSG5 KCNH4 DNAJC12 RASSF6 LAPTM5 LMTK1 PADI3 CACNA2D1 TMEM176A DPP4 XKR7 PPP1R1B NPC1L1 TUBAL3 FAIM2 IL16 TAS1R3 MLC1 TFF3 CRTAC1 ANKS4B PTPRN POU3F2 SEMA3C CBLC GSTO2 ESRRG SYT17 KCNH3 LUM GAL3ST1 SAMD9 WDR17 GPX2 GGT5 MGAT3 KLRC2 DKK4 MMP17 SLC26A4 AGAP2 RBM47 DOC2B IL31RA ZNF711 PHYHIPL GRAMD1C DACH1 CHGB ABCC2 LPAR3 SPARC CD74 ASB9 RFTN1 TRIM72 SCG2 CTCFL DPEP1 PPARGC1A CDIP1 KCNT1 PHGR1 FABP6 SDR16C5 SYN1 KIF5A POU2AF1 KANK3 SEZ6 DIO3 HERC5 PRSS12 ZNF521 CA2 PSG8 SCG3 ADGRL2 BTBD16 CHRNB2 AKR1C3 AZGP1 C3 PCDH19 NXPH3 CRYBG1 MACC1 NKX2-5 SCRT1 BAIAP2L2 HNF1A IFIT1 ALDH1L2 COL6A2 SNAP25 PRSS8 PLCB1 PLOD2 IGF2 CD36 COL4A1 IFI44 ARHGAP9 SH3BGRL SPN CDH12 TPPP3 ALCAM CYGB ASPRV1 PRSS1 TMT1A ROBO1 RAI2 NLRP2 CDH17 EGR2 SYP HLTF DEPP1 KLHDC8B KLHDC7B PDE10A ATP6V0A4 POF1B HMGN5 TNFSF10 BEX5

Column: elife-82006-supp4.xlsx-HCT116_CD44s_vs_CD44v6-Supplementary_File_4_List_of_Differential_Expressed_Gene_in_HCT116_CD44s_OE_vs_CD44v6_OE; elife-82006-supp4.xlsx-HCT116_CD44s_vs_CD44v6-Unnamed_1
Caption: Differential expressed gene lists from the RNAseq analysis HCT116 CD44s- and CD44v6-OE cells
Genes (70): VIM BIRC3 RNF39 SP5 C1orf116 SLC30A10 WNT7A DKK4 RGS5 GPR87 SPARC DCLK1 FGF9 ANKRD22 NRG1 MUC16 TMPRSS4 DDX60 MYL2 EPN3 TNFRSF19 KLK5 DDX3Y SYTL5 TM4SF1 DNAH2 KRT5 SERPINF1 FGF18 COL13A1 TM4SF18 BICDL2 PROM2 MAL2 GPR183 TNFSF18 ZEB1 ADGRF1 MGAT4C RNF224 VANGL2 SEMA3A GREP1 FXYD6 TNFSF4 COL3A1 LARGE1 TACSTD2 MACC1 HMCN1 DRAXIN GALNT3 GJB1 IFNE APCDD1 MXD1 AP1M2 GRHL2 PRSS33 SAMD9L CYSRT1 CPXM1 CRYBG1 ATOH8 ANKRD1 CXCL10 S100A14 GRIK2 RBBP8NL C1orf210

Column: elife-82006-supp4.xlsx-HCT116_CD44s_vs_Parental-Supplementary_File_4_List_of_Differential_Expressed_Gene_in_HCT116_CD44s_OE_vs_HCT116_parental
Caption: Differential expressed gene lists from the RNAseq analysis HCT116 CD44s- and CD44v6-OE cells
Genes (392): PRR20G GPER1 NR4A3 TMEM140 FGF9 CAPS IFNL3 PRRT2 TACSTD2 SCNN1D RUFY4 TAPBPL CFAP70 CLIP3 SSC5D GBP1 NEDD9 TMPRSS4 GALNT3 ATP2C2 ISG20 DLK1 SLC26A7 FRY CARNS1 MYL2 BTBD19 RNASE1 ETV1 DDX47 SELPLG ATP8B1 CPNE5 EML6 MYO15A KRT17 SHC2 RTL9 MGAT4C CYSRT1 GBP2 IFIT3 GBP4 SCARF1 IFIT1 RELB LY6G5B DNAH2 PSMB8 TTN IGFBP5 PLCD4 RIGI MICAL1 RCAN2 PLAT TNFSF10 ARHGDIB C1R MAL2 GABBR1 GPR17 ANTXR2 CCL20 BIRC3 ZEB1 TNFRSF9 MYBPH HLA-DPA1 RSAD2 LGI4 OR51B5 CALML6 SAMD3 PLAAT4 APOL1 TMEM91 THSD4 ACY3 ITGAX CXCL1 KCNAB3 KRTCAP3 LCN12 PCED1B NTNG2 ARMH1 GAL3ST4 SLCO1B3 KHDC1L AP1M2 ANGPT2 DKK4 CCDC146 MMEL1 PRSS33 NECTIN4 HLA-DMB ISG15 MANSC4 SLC25A34 IFIT2 LOC728392 TM4SF18 GPR183 ANXA10 TFPI IDUA NDRG1 SERPINA1 CREB5 PARP9 MMP1 MYRFL DYNLT3 IL31RA CXCL8 SEC31B EPN3 PRDM6 DCST2 NR4A2 PIK3IP1 OVGP1 ZFY GPC3 CCDC154 LOC124903372 BTN3A3 WDR97 CUBN SEMA3D GPR87 BST2 COL4A5 MUC13 TBX4 CTSK DRC5 IFI27 CDH1 VCAN PSMB9 PRSS57 S100A14 ATOH8 ITGA10 FGF17 DUOX2 RGS4 IFI44L HERC5 LRRIQ1 RNF224 TM4SF1 CLDN9 SAXO3 ASIC3 AKR1C3 NT5E PLEKHA4 PRDM8 PILRA HMCN1 RENBP SPTBN5 STX11 CLCNKA PRAM1 SEMA3A CCL5 H3C6 RGS5 FOXP2 CCN2 IFNE ANK3 ANKRD1 GOLGA8B SPRR2D RAET1L KIAA0040 OASL SAMD9 GCNA ERAP2 PLAUR PROM2 CPT1B ZBTB32 COL7A1 LONRF2 GCHFR MAMDC2 RBBP8NL TRIM74 WFDC3 IFI35 EBF4 DOCK11 MEIOSIN EFEMP2 IL15 DHX58 CIDEB OAS2 AADAC SLC4A5 PKIA GNRH1 CCDC68 XAF1 NCF2 SYTL5 CDC42EP5 SYN1 CLIC5 CDK5RAP3 IFIH1 DCLK1 CBR3 MDGA1 ZC3HAV1 NFKBIZ HPGD EDN1 MLC1 STXBP6 IFNL2 SAMD5 TMEM200A MYO15B CFB SOWAHD IFI44 WNT4 LRRC37A SLC12A5 RAB4B GPR35 GSTM2 DEPP1 VIM PRSS53 LTK OAS1 SLC30A10 APOD EPS8L3 SAMD9L ALDH1L2 CATSPERG COL13A1 TNFRSF19 TH C1orf210 LARGE1 APOL3 TNFAIP3 WNT7A RHBDL1 COL3A1 LVRN PHF24 MMP28 NUPR1 MYRIP CRYBG1 GLDN SLC23A3 SERPINF1 MAPK15 VSNL1 PARP10 RBFOX3 MRC2 SLC15A3 AGER HGFAC IRF7 MX1 KLK5 SERPINE1 KRT7 DDX60 ZDHHC11 MYO7B MXRA8 TMEM88 SLC16A14 BRICD5 NPHS1 RAB19 ZCCHC12 CXCR4 ZC3H11B IFITM1 EBLN2 TNFRSF14 DYSF C1orf54 CA3 LMO2 ENTREP2 NRP1 CALCRL AKR1C1 SBSN TESC HLA-DRB1 RPS17 FAT4 CPXM1 CFAP58 APOL6 NRG1 IGSF1 IFI6 BMP2 KRT13 UBA7 TTC28 GRHL2 ATP6V0A4 FOXJ1 MSH4 CRYGS KRTAP4-12 FSTL5 EGR4 CD7 AGPAT4 KDM5D ECM1 EIF1AY RHPN1 ADAMTS10 CEACAM1 C3 LCNL1 CPQ ARMC12 PDE2A DDX3Y CREB3L3 IFNL1 CDKN2B CXCL11 NEURL3 AMH EGR2 NOSTRIN MYH15 ASIC4 PELI2 PI16 TCN1 GRIK2 TMEM158 CRLF2 NOXA1 LAMA4 PTAFR YJEFN3 FCGRT RNF112 TGFB1I1 SLC9A9 CD33 SPARC BDKRB2 TPPP3 LGALS9 IFNB1 WFDC2 RGS16 TRANK1 BTC PLA2G4C SAT1 SNAI2 SPARCL1 TTLL7 CXCL10 EPSTI1 CHST4 TNFRSF25 DPEP1 GZMM CLEC18B TMEM178A GBP5
